Paper: PMC13656263
Gene lists read by software from the paper's tables and supplementary files (Rummagene). Names were converted to human gene symbols, whatever the organism studied; row order is not kept.

Column: ml6c00301_si_001.pdf-28-SIRT1
Genes (19): PARP1, PARP10, PARP11, PARP12, PARP14, PARP15, PARP16, PARP2, PARP3, PARP4, PARP6, PARP8, SIRT2, SIRT3, SIRT5, SIRT6, TIPARP, TNKS, TNKS2
